Paper: PMC7658175
Source: Rummagene, which extracts columns of genes from supplementary tables. Genes are given as human symbols even where the study used another organism, and not in the table's order.

Column: tau-09-05-2054.nxml--ID
Caption: prognostic values of the 259 differentially expressed IRGs. As shown in Figure 5A and **Table S1**  Original file for forest plot of 57 IRGs with significant prognostic values after univariate cox regression analysisCALRTAP1TAP2THBS1CXCL10CXCL12ZC3HAV1LMMP9FABP6PAEPRBP7TFRCIFIH1ADIPOQSTAT1ISG15ELNCACYBPBST2PDGFRAAHNAKAPOBEC3HKCNH2PTX3IRF9ANXA6OAS1OLR1RAC3NFATC1NFATC4SLIT2EDNRACMTM8IGF1IL34KITLGMDKNAMPTNTF3OGNPDGFDPGFPPYSPP1TGFB3ADRB2AGTR1ANGPTL1IL17RDIL17RENR3C2NRP2OXTRPTGER3TGFBR2TNFRSF25SH3BP2
Genes (10): AHNAK EDNRA IGF1 OLR1 PDGFRA RAC3 RBP7 SH3BP2 STAT1 TAP1
